Paper: PMC11662649
Gene lists read by software from the paper's tables and supplementary files (Rummagene). Names were converted to human gene symbols, whatever the organism studied; row order is not kept.

Column: gkae1001.nxml-Table_1-Gene_Symbol
Genes (14): ADAR, APEX1, CHD2, DHX36, HMGB1, HNRNPA1, HNRNPD, HNRNPU, IFI16, NPM1, NUCLEOLIN, SMARCA4, TFAM, TOP1
